Paper: PMC3752368
Source: Rummagene, which extracts columns of genes from supplementary tables. Genes are given as human symbols even where the study used another organism, and not in the table's order.

Column: v1.xml-Table_1-Gene_locus
Genes (10): CCT5, KIF1A, DNMT1, NTRK1, SPTLC2, NGF, SPTLC1, ELP1, ATL1, RETREG1
